Source: Rummagene, which extracts columns of genes from supplementary tables. Genes are given as human symbols even where the study used another organism, and not in the table's order.

Genes (9): ATP13A2, CLN3, CLN5, CTSD, CTSF, DNAJC5, GRN, PPT1, TPP1
Column: main.nxml--NCL_protein
Caption: cysteine residues in proteins prior to their degradation in lysosomes (Verkruyse and Hofmann, 1996) (**Table 1**)  Summary table of genes implicated in both NCL and cancer and their putative roles in both diseasesCLN1CLN2CLN3CLN4CLN5CLN10CLN11CLN12CLN13

Paper: PMC8050770
